Paper: PMC4441500
Source: Rummagene, which extracts columns of genes from supplementary tables. Genes are given as human symbols even where the study used another organism, and not in the table's order.

Column: pone.0127436.s004.docx-0-Protein
Caption: using a transcription kit (Promega, WI, USA). Target genes were amplified using specific primers (**S1 Table**)  Forward and reverse primers used for RT-PCR.(DOCX)  Click here for additional data file
Genes (5): KRT20, KRT7, KRT23, KRT18, KRT19
